Gene lists read by software from the paper's tables and supplementary files (Rummagene). Names were converted to human gene symbols, whatever the organism studied; row order is not kept.

Genes (2103): UQCRB, ANKRD49, CBR1, CAP1, ATP1A1, RBM39, SPDL1, CIRSR, SPRR2A, SEC62, SRSF11, ARMC1, RBM25, GPX3, BRCA2, HNRNPA1, SRPK1, SLC7A8, DDX24, FUBP1, C9orf78, CAPNS2, GJB6, UBE2L3, CBX1, HNRNPF, LMAN1, LYPD3, MRPL51, MARCHF6, MT-ND1, USP10, DNM1L, SF3B1, CLTB, RNF7, MRPL22, SPPL2A, TMED2, EIF2A, NMU, MSMO1, CFL1, NOL8, GMPS, FERMT1, SYF2, RPS3, PTP4A2, IFI27, RBM17, EXT1, IGFBP5, DDOST, PSMB1, SNRPE, HINT1, USP15, CEP290, DDX39A, MRPL19, STOM, SPRR3, CAST, PDIA4, SH3BGRL3, PAQR8, PPP1R10, NUDC, TAF2, LSM3, ARPP19, LAMA3, SMCHD1, CDH3, MLF2, TRIT1, CCAR1, NUCLEOLIN, TIAL1, SMAGP, DDX1, PIM1, SERINC3, ATP5ME, MACF1, EML4, PERP, EBNA1BP2, ARL4C, PAK1IP1, CMSS1, RBIS, DAP3, TMEM97, ATP5MK, USP1, PI3, GJA1, ACIN1, PMEPA1, KPNA1, NIT2, NAGK, LTAP1, ZNF106, SRSF7, PDS5A, SSR3, P4HA1, SF3B4, PDCD4, UGDH, RPLP0, BOLA3, FYTTD1, BLVRB, FADS2, MT-ND4L, EIF4B, CACYBP, POLR1F, RPL7L1, NFIB, H1-3, C1D, KYNU, HLA-DRA, POLR2J3, CDC20, METAP2, MAL2, CEACAM6, SNRPD1, TUBB, SMC4, NARS1, PITX1, RPL23, C6orf62, PFN1, SSRP1, NDUFC2, NUDT5, BROX, A2ML1, GART, ACTN1, H2AZ1, ICE1, WDR43, C14orf119, KMT2C, HSPH1, MTIF2, CXCL14, LAMC2, HLA-DRB1, SYPL1, NIPSNAP2, TUFM, COX7A2L, CLTC, ZNF185, CCDC34, TOMM70, SDHB, COMTD1, TMX2, ATP5MG, RAB7A, TGOLN2, UQCR11, MRPL21, HDAC2, PLAC8, COPS2, SMDT1, MED10, NT5C3A, PCNP, SON, SELENOF, CCT3, PRRC2C, TMEM40, PRDX3, LAMB3, RPL26L1, SOX2, AFF4, SINHCAF, ITM2C, RSL1D1, CHD9, PCBP2, RNF141, XRN2, PPIE, MRPL47, EIF5B, DMAC1, FBXO32, TERF1, PTMS, PLPP2, HNRNPH1, ALOX12, TMEM258, KLHL24, CXCL1, ATP2B1, SERPINB2, LACTB2, CLCA2, RPS21, MIX23, NUDT1, HNRNPA0, TXNDC9, CSTA, UPF2, GOLGB1, PPP1R12A, RPS3A, SYNE2, IRF2BP2, SNRPD3, RTN3, UBA2, KPNA2, RNF168, CES1, MRPS15, UTP11, CTPS1, URI1, MT1X, FAM32A, KRTDAP, ATP1B3, PLP2, NDUFAB1, ITGB4, SPCS2, ECHDC1, RDH10, NUF2, HNRNPU, SPTBN1, SESN3, SLC3A2, SLC38A1, EIF4A3, SERBP1, IPO7, HMGB1, KNOP1, RAD21, DHRS9, ACP1, ECT2, CNOT2, PCNA, RRBP1, IFI44, RAC1, CYC1, SMC2, NDUFB4, GLG1, DDR1, HNRNPH3, CRBN, EDF1, MSH2, OPA1, MLF1, SOCS4, SMAD5, SRSF2, SAT1, HTATSF1, TTC3, PSMB3, HEBP2, REL, PDS5B, KIF2A, NEMF, SRI, OAZ1, MYCL, NDRG1, ZFAND1, SRRM1, ADIPOR2, IFNGR1, RBM28, DNAJC7, PAK1, AASDHPPT, PHLDA1, UHMK1, IGFL1, ATG12, SPRR1B, RAB31, GLS, CEP295, GPNMB, PSMB5, SPINK7, CIP2A, SCAF11, HSPA8, MRPL36, ESD, TXN, ADRM1, MEAF6, TMEM79, AKIRIN1, ADAM17, CBX3, USP48, SUMF2, KRT7, TUBB2A, ADSS2, PSMD11, SCARB2, NUSAP1, RPL36AL, YME1L1, VRK1, EIF2S1, TARS1, LRPPRC, ACTL6A, GLUL, COA1, MICOS10, SSB, HOPX, MPHOSPH6, CCNB1IP1, LGALS3BP, CD24, IL1R2, BZW2, DEK, UBAC1, FGFBP1, NBN, CAVIN1, GUSB, HSPA1A, LAMA5, PSME2, ATF7IP, WDR83OS, ESCO2, NIP7, MRPL34, TRIP12, APMAP, ILRUN, SRP9, EXOSC8, ENDOU, TUBB6, SERPINB1, RTN4, RNH1, FZD6, MYH10, BZW1, PTK6, CYSTM1, RNF213, PSMB9, TPT1, PSMA2, SETD2, CYP4F11, UBE2T, RIF1, PMM1, MRPL1, CKB, MED4, MAGOHB, RND3, GJB2, CCNL1, PHLDB2, EFNA1, ATXN10, RPAIN, DUT, TASOR2, TMEM14B, NELFCD, ESF1, ILF3, COMMD2, NDUFA5, TGIF1, NIBAN2, IFI6, ORMDL1, TDG, CLNS1A, CLU, KLK7, HECTD1, SDR16C5, NUB1, MAPRE1, ATP13A3, FH, RAN, SUB1, PSMC2, SSR2, IFITM3, RPS27, CKS1B, HDLBP, OXA1L, ACADM, ZC3HAV1, TMEM179B, ZRANB2, SNRPG, PFDN1, CCNB1, BCLAF1, AGR2, LGALS1, SRSF3, NDUFB6, MFSD1, IFT25, MYOF, HNRNPM, TXNDC12, SEPTIN10, RAB25, SBSN, CUL5, ABRACL, MRPL16, TGIF2, AFDN, PAK2, ARPC5, MMP24OS, IK, RHOD, ASCC3, DKC1, PTPRF, HNRNPAB, BCCIP, PRKCSH, NAP1L1, BDP1, B4GALT1, CCDC25, PSMD8, PRNP, COX6A1, RHOC, BEX3, PSMD4, MT2A, CCDC14, POLE3, PABPC4, SEM1, CALM2, UBR5, MCM2, MRPL42, UMPS, CD44, AKR1B10, RFC4, CDK1, TMPO, NKTR, GPX4, HLTF, TNC, ARPC1B, CLDN4, MRPS23, MAD2L1, TIMMDC1, MUC1, ANP32B, DAPL1, JUP, RIOK1, TGS1, PLEC, TIMCC, TMEM123, ROCK2, TMEM106B, GSTM3, TMTC3, TP63, SLC25A5, IER3, EREG, JUN, METTL8, CPNE3, NPEPPS, FNDC3B, MCM6, PHIP, ADNP, GTF3A, DHX9, RPLP1, DECR1, CEACAM5, ARHGAP5, PDCD5, PFDN4, ASH1L, RPS4X, MIS18BP1, MORF4L1, SPTAN1, FKBP4, MSI2, MPZL2, TOPBP1, DYNC1I2, TFDP2, HEATR1, POLR2F, SLURP1, SRSF10, GSPT1, TATDN1, PNRC2, BARX2, HNRNPA3, RPL13A, RPL11, ADIRF, NF1, IFIH1, GHITM, G3BP2, SP3, SEPTIN9, DYNAP, BTG1, AZIN1, CAV1, VPS36, FSCN1, PSMG1, ANXA5, SNX5, CXCL8, RRM2, YWHAQ, BRWD1, TOMM20, NOP16, RCN2, EIF5, RPF2, AOPEP, CPNE1, F11R, CFDP1, SHTN1, ANKRD12, SLC6A8, FARSB, EXOSC10, HMGA1, FMNL2, HLA-B, SYAP1, MRPL55, ANXA4, PAXBP1, EIF3J, MET, SLK, IMP4, MGLL, RSBN1L, CNIH1, PTBP3, FBXW2, POLD2, PAFAH1B3, TFAM, RBBP4, CIBAR1, RHEB, ATRX, MRPL32, UBA6, ARL6IP1, TKT, ATXN7L3B, TM4SF1, RAE1, ASS1, CTSB, U2SURP, IFI27L2, TNFRSF12A, SF3B6, RHOA, PSAP, CTSC, COL17A1, TMED10, HSBP1, TRIM29, SUMO3, DMKN, ATP6V1C1, ARHGAP21, CRABP2, SLC7A11, STON2, MPC2, PRMT1, CHCHD10, MT1G, DNAJB4, FAM204A, NME1, RPS29, AIM2, CRNN, WDR12, PADI1, FAM120A, ADGRF1, ATP5F1A, JAK1, CTTN, NDUFAF4, MEF2A, ZNF706, CCNB2, ERGIC3, CD81, EIF4G3, CFAP97, PTPN2, MAPK1IP1L, GNL2, NPM3, GRPEL1, MGME1, H1-5, GIPC1, ANKRD37, SNRPD2, SCFD1, DDX50, EID1, TOP2B, MT-CYB, PSMC4, ATP5F1B, GPRC5A, EHBP1, SERPINH1, MRPL13, BIRC5, PHF6, POLR2H, XRCC5, UPK1A, TRA2A, COX6C, DAD1, ITGB1, NIPBL, KRT16, ANP32E, RTF1, ANKRD11, MPLKIP, DLG1, SLC20A2, CASP8AP2, EIF3A, RPL23A, SETX, CEBPG, VSIG10L, MYNN, H2AJ, FAM162A, CTNNB1, ANAPC5, FAM133B, PRDX4, TAGLN2, PRSS22, CCND2, EPS8L2, UBAP2L, MCM4, CNIH4, MAK16, UBXN7, AP2B1, QSER1, MT-ND6, ALCAM, PLEKHN1, BMP7, STAT1, CSNK2A1, MPHOSPH8, RANBP1, RBM26, PTTG1IP, SRP72, MDH2, TDP2, RBP1, NICOL1, PRPF6, UQCRC1, PLK2, CIAO2A, PLAT, PSMA4, CNPY2, HACD3, TNRC6B, BRIX1, PPL, S100A7, LRIF1, SCPEP1, MTDH, CNBP, PPDPF, PPP1CC, SOX15, CHRAC1, YY1, ANAPC13, LITAF, ATP5F1C, MUC4, IL1RN, PTPN11, AMD1, HLA-A, DEGS1, HIGD1A, STAG1, NSA2, APP, MSH6, DIAPH2, RPS2, NAA50, KIAA1217, CCT8, CHORDC1, SMIM10L1, NDUFB2, SDC1, NET1, TOP1, IST1, SFN, S100A12, KARS1, H2AZ2, PHF3, MRPL9, HNRNPDL, TIMM23, GFM1, POLR2K, NAA38, SVIL, PTMA, NDUFA13, PSMA1, NFIC, ITGB8, DST, ZNF217, ERRFI1, ZNF146, SMC6, KLF10, DHRS1, IARS1, UBE2C, SUPT16H, THRAP3, IMPDH2, UQCC2, MIA3, ERH, CAPRIN1, ZFP36, PIK3R1, AHCTF1, DDX3X, CDK4, CLIC3, TENM2, LY6E, BST2, CWC25, LRRFIP2, FADS1, CHCHD2, PRDX5, CRIPT, MT-ND3, MT-CO3, NLRX1, PCCB, SDHAF3, PPIB, AKR1B1, RPN1, SRSF1, C19orf53, CTNNAL1, AP1S1, BAZ1B, LMNB1, CXCL17, HNRNPC, NCOA3, ZC3H13, HMGB2, LSM5, RPL8, KIF20B, SELENOP, LYPLA1, SPINK5, MUCL3, ENO1, PTDSS1, PBK, GLOD4, TPRG1, NOB1, PAIP1, CHD2, DNAJB6, APLP2, TMA16, EIF3E, MTF2, METTL5, CD46, UBQLN1, PHACTR4, H4C3, SEC31A, RPL21, NAP1L4, HES1, TMCO1, VMP1, TOMM7, RANBP2, BRD8, NASP, SLC25A6, CDC5L, TGM3, TP53AIP1, SMARCC1, PRSS27, EBAG9, ROCK1, NUDT21, BUB3, DDX5, LSM7, RRP15, CBX5, VAMP8, MED13L, S100A16, PTPRZ1, CEP20, NTS, CYP20A1, KRT6B, AKAP9, ISG15, RPS5, NFE2L2, WBP11, CD59, NSD3, VPS26A, KRR1, TMEM126B, MBNL2, SREK1, ASF1A, CSKMT, KDM5B, NDUFA8, JPT2, CENPK, LSM6, LSM8, DYNLRB1, EIF4G1, TAP1, ATF3, OSER1, PRKDC, VMA21, NDUFA1, RPL4, AKR1C2, APEX1, SPIDR, PSME1, NDUFAF8, DICER1, TK1, CENPE, CMC2, IFIT3, MEA1, KRT5, IVL, TMPRSS11A, SLC38A2, CFAP251, EPCAM, ITGB1BP1, IWS1, S100P, MMADHC, DHX15, MTRFR, STARD7, YARS1, RPS27L, GSTA1, SEL1L, EIF4G2, ZBTB35, LAMTOR4, PAFAH1B2, MGP, STRAP, HPF1, CDA, PPP1R15A, PHLDA2, STMN1, SPEN, SULF2, PRXL2A, TCP1, BTG2, RBBP8, IGFBP6, MYLK, GTF2I, MUC21, UTP23, CNTRL, SGK1, HNRNPK, MYL12B, RPS10, NIFK, ZNF207, CPSF2, SNAI2, ATAD5, RARS1, CERS3, ALDH3B2, SLC7A5, PNN, ALDH3A2, HMGN1, CNOT1, RPL5, LDHA, PUM1, USP33, PMPCB, PTPN13, PRPF8, HNRNPR, CD74, MOB1A, CES2, CCDC59, RPA3, LAPTM4B, CENPF, IFI35, MT-ATP6, EIF3H, SLC7A1, CNFN, CST3, FHL2, KRT6C, LDHB, GRHL3, EGFR, RPN2, SERPINB3, BBX, XAF1, PTCD3, PSMC1, PABPC1, EIF2S2, TMEM45B, PLEK2, ALDH9A1, SERPINB6, NAE1, TXNRD1, ATP2A2, GPN3, PPFIBP1, TMA7, GBP6, NDUFS5, CSDE1, TANK, HIGD2A, CHCHD7, SETD5, MRPL18, KRT6A, TCOF1, TAX1BP1, NPM1, IMMT, NFE2L1, RHCG, HLA-C, LUM, GPR15LG, PPIL4, DDX46, TAF7, PTPN1, FNBP4, RPL35A, BNIPL, HNRNPUL1, PGAM1, ZC3H8, DSG2, LTBP1, PSMA3, JKAMP, PAPOLA, UBE2L6, ATP5IF1, CLEC2B, SAFB, ROMO1, HMMR, MT-CO2, GPX2, RPL18A, SEC61A1, CAPNS1, ILF2, MAPKAP1, DNAJA1, PSCA, STAU1, C1R, DNAJC8, PFDN6, DCTPP1, KLF6, NQO1, BOD1L1, MLEC, SRPRB, SOD2, SGO2, SARAF, IFI16, KHDRBS1, MYDGF, MAGOH, ZBTB1, HM13, PA2G4, GMNN, YBX1, TRPM7, RPL35, DPM2, DNAJC2, ABCC1, NDUFB9, PYCR2, SNRPC, RPL22, DPM1, MAP3K13, OCIAD2, GGNBP2, CCT7, TIMM9, SLC2A1, PDCD10, CLIC4, FTH1, VPS13C, DNAJC10, ARID5B, ARL2, DSC2, NAB1, FBXO9, ECI2, FAU, TUBA1B, NDUFV1, COA6, MT-ND2, PSMC6, BICD2, ANKRD22, PIGX, NUAK2, SPP1, CCN1, IRF6, AHCY, SRSF6, DCUN1D1, TIMM10, TCERG1, DPY30, RWDD1, LAP3, RBM42, SFXN1, SUZ12, ATR, DNMT1, CALML5, RPL41, UBE2I, PRSS3, SPINT2, NRDC, PDIA6, IVNS1ABP, DDX18, DNAJC9, COX17, DAZAP2, MCM7, GNB1, SPRR2D, CRIP2, DSG1, DNAJC15, ADH5, EEF1E1, GGH, RAET1L, MRPS26, PPP6R3, MAT2B, DLGAP5, OPTN, ITPRID2, ARID4B, RB1CC1, TCF4, PSMB4, KMT2A, ANO1, PRKRIP1, DDX60, GCLM, VBP1, NDUFB10, HBS1L, ATG3, DEGS2, TP53I3, RNASET2, ZMPSTE24, SMG1, UBE2V2, KRT13, KDM1A, HPGD, KRT15, RLF, ANXA1, MRPL15, FAF2, MIMS2, RPS7, C12orf57, CLSTN1, SLBP, CCDC82, LRP10, TUT4, SDCBP, STOML2, EIF3B, MYL12A, S100A11, HNRNPA2B1, RACK1, SERPINE1, HSPB1, LPP, GLTP, C11orf58, MRE11, MRPL33, SYNCRIP, CCNK, OLA1, S100A9, SDHD, GSTO1, GRN, PSME4, N4BP2L2, YWHAE, ACOT13, CHD4, CHD1, ELOC, SEC63, MT-CO1, RHOV, TNFAIP3, NFKBIZ, HELLS, ATP5MJ, NOLC1, H1-2, GPC1, YWHAG, LRPAP1, UCHL1, COXFA4, RAB11A, COIL, RPS11, DYNLT3, MPHOSPH10, JTB, PKP3, TGFBI, NGDN, FOS, PPP2R5C, MT-ND4, CAPZA2, ENAH, TRIM2, SLIRP, LGALS7, ORMDL2, CDK6, POLE4, CRCT1, CALML3, NCOR1, KRT8, FKBP3, RBMX, HAUS1, CAMTA1, LARS1, ATRAID, RSRC1, KRT78, KMT2E, ALG3, NAXE, CDKN1A, PLAU, LAD1, FXR1, PPHLN1, RPL3, IFI44L, TMEM230, TMEM237, ADAM10, SOD1, SMC3, DDX27, KRT4, PSMD1, ADI1, CENPX, EMP1, DARS1, CKAP2, SPARCL1, SNRPB2, RPS27A, MT1E, CEP55, CDKN3, TAF9, RPS14, BCAS2, RTRAF, SPATS2L, DDIT3, H1-0, TBCB, GOSR1, SQSTM1, TMEM106C, CD109, RAD51AP1, MRPS9, STMP1, MRPL50, ANKRD17, SNRPF, NONO, MRPL24, ANXA3, SPART, LUC7L3, SAA1, TPM1, AHSA1, TSC22D1, OSBPL3, SF3B3, RIGI, TSEN15, HIF1A, SMIM5, VSNL1, POLR2B, S100A6, SF3A3, KRT18, ASNSD1, SFPQ, GOLIM4, BANF1, TIMP1, KRT19, SERPINB11, PUS7, ATP5PF, PMAIP1, REST, IRF1, SNU13, HPRT1, H3-3B, SDAD1, DSC3, CTSD, MRPS35, POLR2G, PARP14, SENP6, DNAJB11, DLD, HAT1, RBMS1, LCN2, PFDN2, ATF4, KRIT1, CCND1, DTX3L, LYPD2, TNPO1, COL3A1, MAP1LC3B, COPS8, ID1, AHR, RNASEH2B, GOT2, CXADR, SLC39A10, RNPS1, BLCAP, FBXO21, CCDC47, ELOB, SRPK2, SBNO1, CRYBG1, PSMA7, ID3, REEP5, DUSP1, DNAJC21, DFFA, RFC1, BUD31, SMU1, RPL6, IFRD1, BCL6, CXCL2, MFN2, DEFB1, PDCL3, RUVBL1, DTYMK, BMS1, PPIG, UBXN4, JAG1, GADD45GIP1, CANX, NCBP2, RPL31, ATP6V1D, TMEM14A, CEP95, GNL3, GBP1, CALR, AFG3L2, PRPF40A, PARP1, EIF3K, RAB8A, RDX, FUS, AIMP1, ANKIB1, MAP3K20, FANCI, PCLAF, EIF3I, PSMB7, PEDS1, RPL7, AKR1C3, TST, CLPTM1L, TSR1, LYRM2, RIN2, STIP1, PTGR1, PYURF, EIF4A2, UFD1, TAPBP, ITGA2, SRM, GTF3C3, COMMD6, EIF3M, MAF, MORF4L2, GOLGA7, TRIP11, GPI, SLC25A36, ZNF655, PSMB6, XPO1, TECR, MYC, KLK11, PCM1, DNAJB1, WARS1, RNF114, NPC2, CHD6, LARP1, RNF145, KLK13, AK2, ZMYND8, ZC3H15, TBC1D15, NDUFA3, HDGF, ENY2, RPL19, GLRX3, NUFIP2, MRPL14, LSG1, CENPC, AQP3, EEF2, EGR1, XRCC1, POMP, GNAS, KPNB1, SRSF5, GCLC, EP300, SNAPC1, PNKD, NSRP1, LIMS1, B2M, TUBA1C, POLR2J, RPS15, BHLHE40, HSPD1, CMAS, UBC, MYH9, DHX36, BID, HMGB3, ATP2C1, CKS2, BUB1B, CAV2, NUP107, CAND1, MAPK6, DERL1, SUN1, IL1RAP, CA2, SERPINE2, WDR72, SERPINB13, FAM3D, BRD4, TMSB10, MRPL11, PNO1, RPL15, NUTF2, KRT17, MTHFD1, TSLIG3B, PRPF38B, HNRNPD, SNRPA1, PDPN, PSMD7, RAB10, DDX17, RNF19A, TSPO, H1-4, TENT5B, SLC1A5, FAM3B, MKI67, HP1BP3, FSAF1, LAMB1, TGM1, BIRC6, ABI2, CEP350, MRPS5, BAZ1A, ATP5MC3, EPS8, MRPL57, HSPA5, TPX2, ELOVL1, RPL26, OSMR, NEDD8, TMPRSS11D, ACSL4, COPA, RPL10A, CENPW, CISD1, NDUFA12, HMGN3, PIN4, EIF2AK1, SEPTIN11, ANLN, PALLD, SF1, MYCBP2, CDH13, PAFAH1B1, EIF2AK2, TIA1, GIGYF2, PSMD14, CENPU, PSMB2, NDUFS2, SMIM26, KLK10, PRP4K, NDUFA6, G3BP1, MDK, HSPA4, CNOT7, SEPTIN7, RPS16, ASPM, DNTTIP2, AREG, MT-ND5, PHF20L1, FRG1, NHERF1, PUM2, MRPL35, PLTP, KLK12, IFT57, PAWR, RBM8A, PSMB8, CDC123, SP100, ST3GAL4, ACTR2, S100A10, PUM3, LIMA1, PHF14, CCT2, LSM4, PTK2, PDLIM2, GSR, TMEM45A, RRAD, IL36A, TPM3, BPTF, PHB2, MRPS33, EIF1AX, TTC14, HDAC1, UBB, FTL, TRA2B, CLCA4, NOC3L, NUCB2, SSBP1, MESD, CWH43, ATP5MC1, COXFA4L2, CCDC91, ATP1B1, UQCR10, TNFSF10, SUMO2, IARS2, HSPA9, RPL30, BAG5, EIF2S3, KTN1, GCC2, SIVA1, NFKBIA, CALU, PDCD6, XRN1, ARLN, GTPBP4, WASF2, CDCA7L, NDUFS8, DYNC1H1, CWC22, CYCS, CRYAB, CLDN7, TOR1AIP2, HUWE1, SCEL, RSL24D1, NUDCD2, PTTG1, ALDH3A1, TRAM1, NOP56, AKR1C1, CSNK1A1, TRMT6, CDCA7, ABCC5, SET, MGAT1, CNN3, MAB21L4, NTRK2, VPS35, TFG, PSIP1, GTF3C6, TRMT112, ATIC, SPTSSA, RPS6, LMO4, ACKR3, FGD6, THOC2, PUF60, MAL, SRP54, SMARCAD1, CORO1C, ITGA6, MAP3K2, SLU7, NOP58, IPO5, ANP32A, TMEM154, PSMD12, BUD23, CDC27, PSME3IP1, SSR1, RFC2, MYO10, LRRC58, MBD4, RBP7, CDK5RAP2, RAD23A, ASPH, SMC5, CLDN1, DGUOK, NMI, TIMM44, C1S, ZCRB1, MIER1, APOL1, S100A8, EPGN, MRPL3, CAPN2, PHAX, SYNGR2, MBOAT2, CYRIB, PHB1, S100A2, CTNNBIP1, MAZ, KIAA1143, HSP90AB1, EFR3A, HDDC2, DDX21, JUNB, MNAT1, MBNL1, PKM, ST13, PDAP1, CSTB, DIS3, RPL37, SELENOS, PWP1, CCT6A, NDUFB5, SMARCA5, TPRKB, IFIT1, SRRM2, MSN, TES, FXYD5, COX20, SUMO1, HTATIP2, PDIA3, HSPE1, BRD2, FAM111A, UBAP2, SNW1, CCL4, ZNF644, KRT14, CMBL, RSF1, GDPD3, EEF1D, LSM14A, UBTF, RPAP3, EEF1A1, C12orf75, ZFAND5, KIF11, RPS20, COX5B, MRTO4, SLC39A6, PRRC2B, COPS5, SOX4, KRTCAP3, POP5, AP2M1, ODF2L, SLC44A1, PITPNB, SLPI, EPRS1, WDR36, LARP4, BTG3, TTC1, FCF1, UFM1, IFNAR1, PPP4R3A, CPSF3, DYNLL1, TRIM28, CUTA, TTK, CUX1, STN1, ZNF638, PLAUR, PNPT1, SLC16A1, SLC25A3, LSM2, CST6, RCC1, PHF20, RESF1, TLN1, NCOA4, RBBP6, CWC15, PGRMC1, SLTM, ZC3H14, UQCRH, MT-ATP8, NUCKS1, ACYP1, ATAD2, MCM3, S100A14, CHD3, RRM1, NOL7, LY6G6C, PPP4R3B, COX4I1, SP140L, DDX6, PTHLH, FAT1, ABCE1, CD164, CHURC1, DDIT4, MYO1B, CCT5, PDCD11, LAMC1, ADAR, SFTA2, CEP57, TUSC3, TOP2A, CKAP5, SNRPB, LY6K, SCNN1B, BCL11A, KIZ, CHD8, SNX13, SNX6, ANXA2, GINS2, TMEM167A, RNF13, EMC3, ASPG, SDC4, CTDSPL2, PARK7, RTF2, NMT1, HSP90B1, ZFR, PPFIA1, ECPAS, CSRP2, CENPN, CYBA, TRMT10C, FBL, PSMD2, PTPRK, MARCHF7, RPL36, UBE2E3, TCEAL4, ALDH1A1, ETS2, STAG2, NSD1, C8orf33, ARGLU1, XRCC6, STK3, RPS12, ZNHIT1, TMX1, COPB2, MTCH1, USP14, DNAJC19, TFRC, LZIC, FLII, SDCCAG8, SNRNP200, GSN, HSP90AA1, RPL39, EVPL, CCDC88A, GGCT, ZC3H7B, HLA-E, PIBF1, MGST1, PAIP2, PSAT1, PRPF19, CSE1L, USP8, C1QBP, SMS, NSUN2, PNISR, MX1, PSMC5, TPR, PFN2, NCCRP1, ODC1, LARP7, SMC1A, SF3B2, COX14, NUP37, BSG, EAPP, RPS19, RPL34, RECQL, FLNA, ITGAV, RSRC2, ZBED11, EWSR1, TMEM87A, PARP9, LBR, PPT1, VCP, MRPS18B, MXD1, FLG, ZNF292, CCT4, ISCU, SRSF4, COPB1, TBL1XR1, PLOD2, DCAF13, MZT1, SULT2B1, ICE2, ATP5MF, GUK1, HMGN2, MTHFD2, NDUFA9, NOPCHAP1, PRPF4, TACSTD2, ATF2, SPRR1A, KIF5B, DCUN1D5, UPP1, CYSRT1, PLSCR1, ACP3, ATP5MC2, RPS18, TMED4, DBF4, NUPR1, TAF1D, ACER1, MTUS1, DENR, SEMA3C, NCOA7, FABP5, MTPN, YTHDC1, CDK12, OAT, ZNF148, DCN, NDUFS6, ABCF1, PURB, CEBPZ, WDR75, LY6D, STAT3, SDHA, PDP1, DSG3, TMED3, SKIL, CD151, CTR9, SKA2, GCHFR, USP34, MDH1, PTGES3, PAICS, NCAPD2, CWF19L2, ZKSCAN1, FUT3, TM7SF2, TCEA1, SERPINB4, RBPJ, BASP1, SPRR2E
Column: 13073_2024_1320_MOESM5_ESM.xlsx-cluster11_diffgenes-gene_id

Genes (1550): NUDCD2, GNB2, DHRS3, NDUFA2, SRP72, ZNF117, AP2S1, ITPA, PIN1, RAE1, NCOA4, HMGA1, SBSN, BUB3, LYPD2, RPS11, LMNB1, HDDC2, RPS4Y1, TGFBI, SERPINB13, ALKBH7, NIBAN2, BTG3, ATP5F1D, CCNG2, TBCA, RNF141, HSP90AA1, CTTN, UQCRC2, NUPR1, RPA2, PABPC4, ATP5F1B, BLVRB, PDCD6IP, SPATS2, NPEPPS, CRISP3, MT-ND3, RNF130, LY6K, TIMM13, PSMD14, SUCLG1, KLHL42, ANP32A, VDAC1, MRPL20, LAMP2, NSL1, PSMB1, RIOK3, ZHX1, TIMCC, PLAU, SPP1, NUDT21, RBMS1, SACK1A, GNAI1, CALB1, PGRMC2, NOSIP, TIMM8B, HIGD2A, COPS4, MICALL1, RPL22, H1-5, HDAC2, YTHDF2, PDCL3, RND3, RPS9, FKBP2, SEPTIN7, EEF1E1, FIP1L1, COX6A1, RPL35, ODC1, HIGD1A, RNPS1, TES, S100A10, BST1, PRR13, TFB1M, CCDC34, RANBP9, MRPL14, CCDC124, TMEM126B, BRIX1, MEST, EIF4A3, UQCRFS1, PSMA1, ABHD5, DHX29, HLA-E, ZNF593, RFXANK, LTBP1, SERPINH1, RPL9, BLCAP, TXNIP, DYNLT3, SNF8, ABCC5, GPRC5A, COX7C, H4C3, MRPL22, SET, GLRX3, IRF6, LAMTOR5, TUBB2B, TUBA1B, ATP6V1D, LSM8, ERP29, NDUFV3, GSN, SNX6, PGAM1, FMO2, CKS2, IMP4, GJB6, PLD3, NDUFB11, GPN3, MRPL1, MRPL42, CCT3, CD74, HLA-DRB1, USP5, RBBP7, GNL2, CIAO2A, FIS1, MAF, SF3A3, IFT57, HSD17B10, SUB1, ITPRID2, EIF2S2, GANAB, IL20RB, CDKAL1, ACAP2, GPX2, PSMC5, SPRR2A, HNRNPA2B1, VDAC3, CALML3, GPR87, FGFBP1, AGR2, CCDC137, AHNAK, SPARC, USP53, AHNAK2, MRPL46, BSG, HLA-C, RPS18, ALDH2, TXNDC12, VPS4B, LSM7, MAP1B, UQCRB, VEGFA, IGFBP6, PSMD11, KRT15, FRMD4B, SRPK2, RSL1D1, CS, NUMA1, CWC27, RWDD1, HSBP1, CENPH, JAG1, NDRG2, RPL7, RAD23A, ANXA1, TSPO, PTTG1, LOXL2, RPN2, RPS15, H1-0, CRNN, SERPINB3, DNAJC10, DMKN, ZFP36L1, PMPCA, TMEM109, LYAR, RESF1, HPF1, RHOC, ANLN, FAM3B, RPL37A, SKP1, ATP6V0B, RETREG1, VIM, EMB, RHCG, HDAC1, MRPS18A, CYC1, RPL5, OSTF1, CLIC3, SPRR2E, UQCRHL, CYSRT1, C15orf61, PSMC6, EIF3K, TSN, CLPP, PURB, IGFBP7, UBE2D2, IFT25, B4GALT1, VMP1, HLA-A, LBR, SRP14, PFDN6, IFI6, TBC1D7, DSG3, NDUFS8, RPS5, SPINK7, GPX4, H3-3B, CA2, NEMF, PRDX2, SAA1, RPL6, JUNB, PPL, MRPS23, NHP2, SQLE, FKBP10, PDRG1, MRPL18, HBS1L, YAP1, DUSP5, CCNB1, PPP4R3A, DSG2, SGO2, KRT19, C12orf75, PDZK1IP1, RAB11A, TACSTD2, SLC7A11, MUC1, HTATIP2, BCAP31, VPS26A, ADAR, DICER1, MSN, SMC4, MIF, RPS3A, IL1R2, LAMA3, COL3A1, NETO2, LSM2, EHBP1, MT1X, TARS1, RPS13, LDHA, IFIT3, TUBB, PSMC3, ATP5F1C, ASPH, METTL21A, UBB, GSTP1, MARCKSL1, GPC1, RANBP1, CLPTM1, NARF, SRSF7, DNAJA1, SERPINB5, EIF3J, DAD1, HNRNPA1L3, LGALS7B, SASH1, EMP1, SRPK1, PCBP2, PLAT, TSPAN6, CCND1, RPP40, UQCC2, CD9, MYCBP2, HNRNPDL, PIBF1, TGM3, CWC15, DAZAP2, MRPL47, HAUS1, EDN1, LY6E, MRPS2, PRKRA, WDR43, EID1, CRCT1, AKR1C3, GRPEL2, DDX52, POLR2I, MTDH, NDUFC2, GDI2, HSPA8, UBE2I, TMEM45A, ATP5PO, HLA-DPB1, CENPW, PLAUR, COL1A2, LAGE3, CDC42, RPL27, PYCR1, MYL12B, DNAJC15, HLA-DRA, KMT2E, TRIM56, TMEM126A, SAE1, TMEM160, BECN1, RGS1, ARL6IP1, CNOT1, ATP5MG, PMF1, TRUB2, MGST1, TRAP1, NOL7, TMEM258, PHPT1, ADIRF, UBE2S, ARF6, HSPD1, NIFK, ZFR, PAX9, LAD1, DSC2, PTEN, WASL, SINHCAF, LNX1, VPS29, RPL39, CCDC86, AK6, PIN4, H2AZ1, BLOC1S1, GRB2, MRPL55, GTF3C6, BST2, BEX3, NTS, PPIH, PBK, UBE2K, COASY, ID2, RPL37, OST4, KIAA1217, MYLK, DHFR, SRSF2, COX5A, UQCC1, VDAC2, CDC123, C11orf58, ATP5F1E, PARL, EHF, KRT6B, ZKSCAN1, RSRC2, TMBIM1, HMGN3, CTNNB1, POLDIP2, SAT1, UBC, SLC25A11, OPTN, N4BP1, MCCC2, GCHFR, CSDE1, UQCRQ, GABARAPL2, METTL26, GID8, RNH1, HSD17B12, SLC44A1, KYNU, MAGEA10, TRIM29, SOX4, FKBP1A, COPE, NELFCD, MED13L, PSMA7, C19orf53, RACK1, METAP2, PLPP5, SRP9, ECH1, SOWAHC, NTRK2, CAB39, TRIP13, S100A14, CEACAM5, PPP1CA, ABCF1, PTP4A1, FARSA, TENM2, NR4A1, UPK1B, CD164, OSBPL3, FLII, GCLM, TMPRSS11A, PI3, CYCS, TIMM17A, CAMTA1, STIP1, HSPH1, ALCAM, ACKR3, RPL26, N4BP2L2, PTRHD1, MRPL51, PDCD2, FDFT1, HLA-B, PPFIA1, DEFB1, STK17A, AK2, RPLP1, SF3B6, PTN, MIA2, IDH1, GOLGB1, ECI2, NDUFV1, HILPDA, MRPL27, TMED9, RDH10, CROT, GLO1, NCOA3, SERF2, AKR1B10, SPEN, CLU, GSTA1, ENSA, THYN1, MAP7, COBLL1, SBDS, S100P, AURKAIP1, CCT2, COXFA4L3, CNOT7, NDUFS3, KRT20, YWHAE, CAPZB, H1-4, SMYD3, FAM174C, PLS3, KRT14, DDX17, NAXE, C1R, COMT, GPNMB, SDHC, CRYAB, GSTM3, DDX24, RBMX2, TMED2, RPA1, ARPC2, ASAH1, CXCL17, RARS2, NFKBIZ, RPS2, CFL1, ANXA11, FLOT1, PFN1, SERINC5, ARPC1A, SNRPB, TUBA4A, MRPL23, RPLP0, PRSS22, SEMA6A, PSMG1, TALDO1, CEACAM6, BCLAF1, ATP5F1A, POLR2E, RAB18, TMPRSS11D, IFNGR1, H2AJ, RHOD, S100A11, PSMA5, NDFIP2, AK4, TRIP11, SEMA3C, ATOSA, TMEM167A, UBL3, LSM3, KDELR2, TXNL1, DDX1, SRSF5, EPB41L1, ATP5MC3, TBL1XR1, WDR12, TMPRSS11E, ZBED5, ITM2B, GAL, PTMS, NTMT1, SERPINE1, LAMC2, CPE, PDCD4, RPS27L, ACTN1, PKM, FBXO34, DSTN, CDKN3, C12orf57, KLF10, MYOF, LRRC59, BCAS2, SLK, LIMA1, FOSB, C1S, TUBA1A, MRPL28, RPL13A, PHF14, CARHSP1, SNX3, MAPK13, NDRG1, TMEM40, EPHA2, GRHL1, PTPRZ1, PHB1, NDUFS7, MYG1, BUD23, H2AC6, SP100, IFI44L, CHD9, EIF5, TRIM16, CDC50A, GAPDH, KLF6, HSPE1, EMG1, AFMID, STK24, NDUFB3, RPL41, TYMP, GJB2, PCM1, ATP2A2, PSMB6, S100A7, RRP36, CKMT1B, TRIM24, YY1, PSMD3, NIPSNAP1, STN1, PRSS27, TPI1, DSP, NIF3L1, METTL2A, MAGOHB, CIRSR, IFITM2, SLURP1, APOO, RSBN1L, ETFA, ATP2B1, TRMT112, EIF3M, KRT10, ECHDC1, ERGIC3, GALNT3, MBNL1, RNF168, AKAP13, YBX1, IGFBP5, PLCXD2, CRIP2, TRMT6, NME1, TFPI, ABRACL, MAGEA9, SPINT1, PIM1, ELOB, DNM1L, ADAM9, SPAG7, NDUFA12, EMP2, NICOL1, ZFAND2A, ALDH1A1, LAYN, FBL, AMZ2, NAMPT, TXNL4A, MT-ND6, MAD2L2, LDHB, COPRS, TM4SF1, TULP4, EPB41L2, CNFN, PYCARD, RNF167, TSLIG3B, AFF4, FAM32A, PITX1, HSPB8, SUN1, TMPRSS11B, CCT7, FLAD1, DGUOK, SNRPG, DAPL1, SNRPC, CXCL8, PYURF, SOX2, DSC3, UBXN4, KRT7, COX8A, SH3BGRL2, NACA, EMC6, SLC25A5, APOL1, PRSS8, HLA-DPA1, CAV2, ZC3H15, CAV1, ANAPC11, MPHOSPH10, ARL8B, ACAT2, IDH3B, REV3L, WDR18, FAU, ATP5PB, BUD31, FRG1, PFN2, AKAP9, MRTO4, RPAIN, MACF1, MCFD2, MIEN1, MDK, RBMX, LRP10, SERINC2, OLA1, MRPL52, GRPEL1, RALB, CDH3, PPFIBP2, IFI27L2, PSMB2, CYSTM1, NPC2, ATP5IF1, OTUB1, HECTD1, POLR3K, SLC25A32, MAGED1, TBCB, RPS15A, RPLP2, MRPL41, ECM1, SPTBN1, ORC2, EPHB3, NDUFA1, HMOX2, RUVBL2, NDUFAF2, PRPF31, PHYH, NQO1, PTGR1, NUDT8, MFSD1, PSMC4, RSL24D1, ATP5PD, TSC22D1, TCP1, SEMA6D, SAMD9, RPL26L1, RPL19, UQCRC1, BHLHE40, MCM7, TPM3, UACA, ERO1A, NFE2L2, CIBAR1, ZNG1A, RPL7L1, HNRNPA3, ZNF428, ERBIN, NT5C2, POLR2L, CLSPN, CCT8, NDUFAF3, CYP4F11, FSCN1, MRPL2, CT45A10, SGK1, TRIM2, TMED4, ITGB8, CCL4, COX4I1, RPS14, CYB5R2, S100A8, HNRNPA0, PHLDA1, SPG21, KTN1, LUM, UBE2H, GPT2, TP53AIP1, SDR16C5, TAF9, PRSS3, LYPD3, H1-10, CD99, JKAMP, SRA1, FIBP, RPS28, EIF3I, SMC3, CKAP5, LY6D, PSMD12, SSR4, MDH1, NARS1, RPL36, CCND2, HSPB1, SLCO3A1, TNFRSF18, HIF1A, EGFR, VTA1, SELENOP, AIM2, ACAT1, SEM1, SLC25A4, DDX39A, RRM1, SPATS2L, TUBB4B, ITSN2, CTNND1, TSPAN3, ARID4A, C1QBP, MED21, DNAJC19, EIF1AX, DNAJC7, RAC1, ATP5MK, SLC38A2, AHR, ABCC4, PA2G4, PPP1CC, BAZ1B, IDH3A, TAF7, SDCCAG8, MTRF1L, ASH1L, PRPF40A, GPX3, CAPN2, TMX2, SEC61B, EIF4EBP1, KRT6C, CERS3, PITPNB, UGP2, GTF2H5, SF3B5, MARVELD2, CDC20, UFM1, SLC25A3, MTSS1, SNRPA1, FXYD3, MTHFD2, IRF1, PPIC, COL17A1, KLF4, CDK4, NDUFA8, RPL22L1, SNRPD2, ADGRF1, DKK3, ARHGAP5, TOX4, CDK5RAP2, NDUFS4, YIPF5, ATP1B3, SUMO2, XAF1, ANXA2, SCEL, DCTD, FABP5, SENP6, FADS2, NUDC, IL18, MUC21, GSTO1, CHORDC1, LRRFIP1, UCHL1, MAL, TIMM17B, DDX5, EMC4, TPT1, DDIT4, PARK7, UFC1, ELF1, COX14, RPSA2, VPS13D, TPRKB, CSTB, FRMD6, SMAP1, PPP2R1A, SPRR2D, GTPBP8, COX7A2, SCD, TRAF3IP2, HEY1, UQCRH, NCOA7, MRPS12, TTC9, MYB, RPL38, TBPL1, AIG1, ETS2, NDUFS2, TSLIG1, PSAP, BAG2, PARP1, DCPH1, PARD3, LYPLAL1, IGFBP2, CLDN7, TNFSF10, ATP1B1, CLTB, PHB2, PLTP, MRPL12, NPM1, KRT18, NME4, TRIAP1, NDUFA9, HNRNPA1, KLK11, LSM12, SERPINB2, ZNF185, PTPN12, SPRR1B, STMN1, TMEM14A, CAPZA2, LGALS1, PAFAH1B2, NAP1L1, ATP11B, MRPS21, ILF2, NFKBIA, TDG, RBFOX2, CYB5A, LANCL1, MINDY2, DUT, RPS3, SEC63, PRCP, RPS25, PPDPF, FLNB, ELAVL1, RAP1B, ITPKC, PSME3IP1, RBM17, NDUFB9, FAM133B, CCNC, IL1RN, STOM, NDUFA11, SPRR1A, EIF5A, CSTA, NDUFB2, TRAPPC1, SNRPD1, CALD1, KRT4, KLK10, TXN, EIF3B, HINT1, RNF13, MT-ND4L, GNPNAT1, TUBA1C, TPM1, ABLIM1, PFDN1, ZNF322, LCN2, PLSCR1, ITGB1, TRIP12, LRPAP1, KRT16, CENPU, CEBPB, AURKA, GADD45GIP1, ME1, ZBTB35, ANKRD12, FCGRT, RNASE1, DYNLT1, PSMB3, SOD1, ARLN, EPCAM, TOB1, CIB1, IFI16, JUP, RPL23A, MIS18A, MRPL24, CTSC, ASS1, BAG5, GLIPR1, NDUFS6, KRT8, MPC2, EIF3F, FTH1, MTX2, SNRNP40, ANO1, MEA1, SLC7A5, CCNB2, DAPP1, SNRPE, JTB, HSPA1A, NDUFA3, PAICS, MRPS15, SNRNP25, UXT, C1orf116, SCFD1, MRPS9, MRPS34, RNF213, KGD4, RAN, BAZ1A, TMOD3, SUPT4H1, TMEM237, PDHA1, FZD6, CKS1B, PPP1CB, RPS12, ZNHIT1, NDUFAF4, RPL36AL, MRPL16, TPGS2, CAMLG, NOP10, CLNS1A, SLC25A6, MAGOH, GTF2A2, IFIT1, SKAP2, LMAN2, FBXO32, MORF4L1, UBE2N, CMSS1, PSMD13, PDIA3, PEBP1, BCAP29, SRSF3, FASTKD2, NDUFA13, EBNA1BP2, TIMM44, CHP1, STON2, PSCA, HSPA9, HARS1, IQGAP1, COA3, PRNP, AKR1C1, AMD1, SSBP1, SLFN5, MARK3, DST, AFG3L2, SERBP1, UBE2C, RABEPK, TNFAIP2, EMC3, NUDT5, SPCS2, ITCH, COX5B, SDHB, VPS25, ENOPH1, PPM1G, FAT2, SMIM14, MRPS18C, RECQL, EFHD2, GLG1, IL36A, PNO1, IFI44, RPS29, C6orf132, SMG1, IL1RAP, GPX7, CALR, PNLDC1, SDHA, CTSD, SPTSSA, ASF1A, HPGD, ORC4, RPS23, ITGA6, MRPL37, UPP1, DCTPP1, RAB3IP, MT-CO2, SYPL1, LAPTM4B, RPL4, NOPCHAP1, DIS3, CLDN1, BIRC5, PLXNB2, TIMM8A, METTL5, HDLBP, NDUFB7, MYH9, DLG1, PLIN3, AP2B1, SMIM10L1, MT2A, COX6B1, TCEAL8, RBP1, DYNC1H1, FOS, HBP1, LMAN1, CES1, BTF3, S100A12, PCBP1, PPP1R14B, MRPS7, RALA, COX7B, DHRS7, SEPTIN11, CALM1, CLCA4, MARCHF5, UQCR11, ECI1, ADA, PTHLH, IFITM3, MRPL30, PGM1, NCCRP1, CDKN2A, S100A4, FEZ2, TPD52L1, GTF3C5, SFN, GJA1, SLC35B1, PRXL2A, LSM4, NOP58, NDUFAB1, RBIS, PTPN13, EBP, PARP9, TSEN34, A2ML1, ZNF511, SDC4, RCN2, CHURC1, PGRMC1, ARHGAP10, VCL, LARP7, UBL7, B2M, AIF1L, PPIB, MYL12A, SMDT1, BOLA3, SPINK5, GADD45G, GLUL, PRDX5, LYRM2, TTK, ITGAE, XTBD1, LGALS3, PPP4R1, MTRES1, COX7A2L, CAST, MRPS35, UGCG, F3, PTS, TAGLN2, NDUFV2, KPNA2, DAAM1, EEF1A1, KLK13, ISG15, ISOC1, HES1, PM20D2, TM9SF2, RABAC1, PPHLN1, TOMM40, ARFIP2, DNAJC2, CRABP2, ISCU, BIRC6, WDR26, TMEM248, LMO7, ATP5PF, CLEC2B, SYNCRIP, SEC61G, TIPARP, EEF1B2, TMEM147, STRAP, MOB4, PRELID1, TMED10, ERI3, BZW1, SNX2, FERMT1, SNRPF, EAPP, CADM1, RPS26, TINCR, PARP14, GPCPD1, ATF3, CHMP5, PDXK, ZNF655, AQP3, AKR1A1, CBX3, IFI27, YWHAG, SLC2A1, PNPLA8, EIF5B, ACTR10, RPS7, ANKRD11, PIH1D1, KRT13, PMAIP1, COX7B2, EPS8L1, PAPOLA, ATRAID, NANS, FTL, CCT4, NDUFS1, KRR1, UBXN1, SLC25A39, PSMD8, LAMB3, TUFM, CCT5, DTX3L, ELF3, MRPL45, SCGB3A2, NSA2, ACADVL, PCMT1, PDCD5, SPRR3, CXCL1, MRPL4, ETFB, KRTCAP3, RAB38, SUPT16H, YWHAQ, MRPS30, MTFMT, SYNE2, MACROH2A1, TAX1BP1, HMGN1, CHD8, ATP5ME, KRT5, SLPI, GPS1, TJP1, DUSP1, LGALS7, MAP2K1, NAT1, ID3, BICD2, HOPX, MRPL36, PSMB7, TPD52, SDCBP2, PSME3, SEPHS2, PLEC, MLF2, BANF1, ADI1, MXD1, RPL29, PSMA4, RHOBTB3, H2AC14, PRRG4, SMS, MTCH2, C2orf69, PCLAF, TK1, ALDH8A1, TRIP10, NECTIN1, ANKRD37, CLDN4, STAG1, ZFP36, LEPROT, TXNDC17, RAB5C, MRPL34, TIMM50, HSPA1B, NDUFB10, YIF1B, GNAS, DDX50, MLST8, LDAF1, CALU, S100A9, BAG3, RWDD4, SUMO1, OCIAD2, H1-3, SEPTIN10, SERPINB1, EZR, MKNK2, PABPC1, NAPRT, PRMT1, LTV1, CLIP4, BCL2L12, SELENOH, SYNGR2, PDLIM1, LAMTOR2, CELF2, PTPN2, NUSAP1, MKI67, KRT78, FXYD5, NAA38, ABHD2, C19orf33, BASP1, SLC7A1, CD58, ISOC2, PHACTR4, SRSF11, TMSB4X, PPP1R15A, KRT17, DDX60, TUBG1, ZNF622, SVIL, CST3, MUC4, WBP11, APP, LPAR6, S100A2, NUCLEOLIN, CCL4L2, TNC, COX6C, S100A16, RIF1, ECHS1, KLK5, MMP14, MICOS10, CXCL14, NDUFAF8, SVIP, ADAM10, G3BP1, RPF2
Column: 13073_2024_1320_MOESM5_ESM.xlsx-cluster12_diffgenes-gene_id

Paper: PMC10985969 (part 5 of 12)
